Paper: PMC7536406
Source: Rummagene, which extracts columns of genes from supplementary tables. Genes are given as human symbols even where the study used another organism, and not in the table's order.

Column: 41525_2020_Article_150.nxml--Gene
Caption: In **2**  Homozygous variants detected in 27 patients with subsequent abnormal biochemical resultsMAN2B1GBANAGLUNPC1HEXAHEXBSMPD1GLB1GALNS
Genes (9): GLB1, NAGLU, GALNS, MAN2B1, NPC1, GBA1, HEXB, HEXA, SMPD1
